Paper: PMC7331219
Gene lists read by software from the paper's tables and supplementary files (Rummagene). Names were converted to human gene symbols, whatever the organism studied; row order is not kept.

Column: 12014_2020_9288_MOESM2_ESM.xlsx-Sheet1-STYP_Gene_Symbol
Caption: 50 gene symbols showed a substantial difference ≥ 9 counts and a Chi square (χ**2**)  Additional file 2: Table S2. The tryptic phosphopeptides with Chi square FDR q-values
Genes (255): MORC2, CCDC88B, MAP3K2, NOS2, FMNL2, BAZ2B, KANK1, COL6A1, USP26, APC, EHBP1L1, DEPDC7, VRK2, HNRNPR, HLA-DRB1, CCDC149, MSR1, BRD3, PUS7L, PDE3B, DCAF11, MAP3K4, CKAP5, ARHGEF2, RAPGEF2, CROCC, KIT, SCN1A, HES6, COL1A1, MIS18BP1, HECTD3, FGF2, CRACR2B, MYH2, CKMT1B, TUT4, XIRP2, ADAMTSL1, TRIM2, DOCK5, ULK3, CFAP44, PREX1, LMAN1, DHX37, CCDC38, KIAA1671, PTPN7, ZZEF1, ZNF318, FHL1, OSBPL7, CHTF18, NFAT5, ANKRD26, SPATA31C1, DRC3, ARHGAP21, CIC, RPS6KA2, TBC1D31, CANT1, RXRB, EVPL, AHDC1, MAP2, YTHDC2, GPHN, ITPR2, TOP1, EYA2, TBCD, NSUN7, FBXO41, TCEAL4, EID2, ESYT2, ZNF316, ZNF280D, EPS15L1, NOL10, GRB14, DCDC2C, CNTROB, TOP3B, FZD8, RELN, PLEKHG3, DMD, ZNF66, SYDE1, MOK, MYO1E, DISC1, FLG, MAGI1, AHI1, SPIRE1, HSD17B12, LY75, GLOD4, KIF16B, KSR1, USP31, LETM1, PXDN, KAZN, MAST2, ATRX, CEP170B, NRXN2, MAP3K21, ACHE, FHDC1, MYOM3, DENND4B, FAN1, ZFAT, PI4KA, THOP1, MYH3, APOL5, CYB5R1, CCDC171, LIAT1, ABCF1, ARHGEF40, BICC1, RABGAP1L, DNAH12, SCN3A, NCAM2, ZNF219, HIRIP3, SPTBN2, TTC3, MLLT1, SAA1, PDE1A, HMGXB3, ARHGAP26, FUS, EP400, TNRC18, TRPM6, POLR1B, TEP1, CEP350, TTC21A, TP53BP2, KSR2, DNLZ, SLC8A2, RAB36, FN1, HSPG2, COL24A1, SLK, LSM4, PLIN4, ECPAS, RBBP5, PTPRA, TXNRD2, ASPM, ARHGEF1, PIBF1, LONP1, GREB1L, SLF2, TNS1, VIPAS39, AKAP3, WDFY3, STRIP2, ACAP2, ZNF675, CWC15, VLDLR, FXR1, INTS3, MADD, DDX42, ATAD3A, COX16, SDCBP2, DNAH2, TBC1D15, NEDD4L, FRY, TCOF1, FAM186A, CHGB, SHE, FYCO1, MYO9A, MYH11, CORO6, CDH23, SLX4, HIVEP2, ANKRD60, RPL4, CCDC30, PCYT2, CMYA5, HEATR5B, CKMT1A, AMOTL1, FREM1, SYNE2, WDTC1, TMED8, CACNA1D, POLR1A, RGPD4, SCN8A, FMNL1, SAA2, SLF1, UTY, SCYL1, THUMPD1, CEP85L, DOCK6, RNF40, UNC45B, AGTPBP1, PLEKHM1, SEC16A, LY75-CD302, OSGEPL1, RRP12, JAK3, LRP1B, ADGRA2, KDM4C, AP1G2, MTX1, OBSL1, HECTD4, SNTB1, IRF8, BRCA1, NLRP9, SMC1A, RABGAP1, FANCI, RPRD2, RRBP1, FER1L5, RBM5, POM121C, DNAH7

Column: 12014_2020_9288_MOESM1_ESM.xlsx-Sheet1-AARS
Caption: identifying information were received and analyzed under the Ryerson Ethical Review Board Protocol REB 20**1**  Additional file 1: Table S1. The tryptic peptides with Chi square FDR q-values
Genes (485): CACNA1D, EFCAB5, KSR2, ESYT2, MYH11, MIS18BP1, TXNRD2, MTX1, SEL1L3, MDN1, LY75-CD302, CCDC30, CAMTA1, RASA3, KCNG3, PKP4, CKMT1A, RPS6KL1, FUS, LSM4, SGSM2, MTCL3, VIPAS39, TEP1, MYH2, DDX31, ABCF1, FRY, GIT1, FMNL1, CBX6, PAICS, CTNNA1, ULK3, TRPM6, HFM1, HEATR5B, CORO6, KSR1, ATRX, TAX1BP1, MIA3, CEP170B, ARFGEF3, RRP12, APOL5, COL6A5, GPR179, GLDN, AFF1, CATSPERT, AMOTL1, ZNF441, CKMT1B, CIC, SRRT, DMXL1, EVPL, DENND4B, NOS2, SYDE1, GRAMD1B, CENPE, PHF20L1, VPS8, ACAN, ABLIM2, FGF2, CENPC, MARF1, RAPGEF5, GRIN2A, FLG, MYO6, GCN1, NOCT, PHLDB2, PREX2, MTUS1, TASOR2, GTPBP2, RABGAP1L, FAM186A, SDK2, U2SURP, FMNL2, RAPGEF6, RABGAP1, ZFAT, GREB1L, HSD17B12, MED1, MICAL3, MYO5A, LONRF2, CLIP4, DIP2A, HECTD4, FAT3, LONP1, DOCK5, WDTC1, CDK5RAP2, CROCC, CEP135, SAA2, INTS3, MLLT1, PPP1R13B, DNLZ, CCT2, ADGRV1, AP1G2, TKT, SCN9A, CENPT, DMD, CIITA, GPR101, GAS2L3, NLGN2, CYB5R1, FAM120B, MAST1, NKRF, SUPV3L1, SLTM, CKAP5, KIF16B, MYOM2, CEP350, CBARP, ZNF462, ANKRD12, DDX42, MAP3K4, WDR62, DEPDC7, DDX11, UNC45B, MAP4, HECTD3, FHDC1, DRC3, SNTB1, MORC2, KIDINS220, DNAH11, TNS1, CCDC141, DCAF11, AGL, DCDC2C, RPL4, CYP11B2, COL16A1, PLIN4, FANCI, TCOF1, TBCD, CCDC38, ANKRD60, TOP3A, NLRP9, OSGEPL1, NEDD4L, TMF1, BCL11A, CCL16, ATP4A, LRIF1, RPRD2, ITIH3, TACC3, SMC1A, ZNF675, ZNF185, MAST2, CC2D1A, ARHGEF2, FN1, CANT1, PKN3, ZZEF1, TENM3, XIRP2, ASPM, PTPRA, FREM1, CWC15, PDE3B, SPTBN2, FLNA, TRIM2, EYA2, IFT140, CCDC88B, PI4KA, XYLT1, FAT1, SPEG, HNRNPR, TAF15, PARP8, TCEAL4, RNASEL, MYO1H, CDH23, VLDLR, TOP1, TDRD3, SLF2, PUS7L, IRF8, RRBP1, RPS6KA2, DHX37, PREX1, KIF27, RSBN1, HMGXB3, ADAMTS20, LRP2, UTY, DENND5B, HSPG2, MCCC1, SMG1, SACS, ZSCAN31, PLEKHG3, ZNF66, WDFY3, CNTROB, YTHDC2, ZNF609, AHDC1, SETD1A, HACD2, USP26, MARK3, PPP1R15A, FHL1, FEZF1, SDCBP2, PATZ1, MACF1, SBK1, SEC16A, RAI1, ZNF318, DCDC1, VCP, FBN1, KAZN, RXRB, ZNF729, STXBP2, DIDO1, FZD8, LMAN1, MYO5C, DISC1, KDM4C, RB1, WDR44, LETM1, CHMP7, DNAH2, RGPD4, OPA1, POTEB2, IGF2BP1, CASP7, ANKRD26, RBM17, EID2, EHBP1L1, CCDC171, MAGI3, AGTPBP1, CLASP1, POLR1A, OSBPL7, ADGRA2, CHTF18, CACNA1I, BICC1, ZNF219, PIBF1, RIMBP3C, ZNF556, FAN1, RARG, PLCE1, BAZ2B, CCDC149, SPATA13, SMC4, SPATA31C1, MPDZ, SLIT2, EPS15L1, ARHGAP21, EP400, ANKRD36C, CPS1, BRCA1, PTPN7, PHLPP1, FXR1, RBM5, LIAT1, SCN8A, GRB14, COL6A3, TOP3B, APC, CRYBG2, KANK1, REM2, DNAH12, MYH3, CEP164, GLOD4, GRIN2B, KIT, SLC8A2, EPHA10, VPS13C, COL6A1, HSPA6, THUMPD1, ARID4B, ECPAS, MTCL2, POLR1B, KIF24, PDE1A, ADAMTSL1, HES6, FNIP2, NLRP2, TTC21A, SLK, DOCK6, MSR1, AKAP3, ACHE, PLEKHM1, ADAMTS7, MYO1E, TBC1D15, HIVEP2, ZNF280D, MRPL10, CARMIL1, COX16, EYS, VRK2, GPHN, MAGI1, TP53BP2, HLA-DRB1, TMED8, SBNO1, SHE, ADCY9, SLF1, COL24A1, PRG4, RNF40, TOR4A, STRIP2, TUT4, GRIN2D, DNAH5, ARHGEF1, EPHA1, LAMB4, DNAH7, POM121C, SUPT6H, LRRIQ1, CRACR2B, GIGYF2, SCN1A, RELN, EXD3, HIRIP3, IKBKE, NPTN, MOK, POTEB, SMG6, MAP2, CUL4B, DLGAP5, THOP1, CACNB2, CHGB, UNC13A, TNRC18, MYO10, ARHGEF40, RGS22, MTCH1, RAPGEF2, NFAT5, ARHGAP26, SAA1, ZNF300, TBC1D31, DNA2, SAMD11, GCK, LRRC9, PCYT2, FYCO1, SBF1, SMC2, SLX4, SPTBN1, ZNF316, SETBP1, CEP85L, RIMBP3B, MAP3K2, JAK3, LY75, TRPM2, SPNS2, VAV2, RASIP1, ITPR2, SYNE2, SOX6, MYO9A, MAP7D1, TSHR, OBSL1, NCAM2, RIPK1, PPP4R3A, PXDN, GTF2H1, LRP1B, FBXO41, ACAP2, KMT2A, ELOA2, ATAD3A, COL1A1, BRD3, LLGL2, C3, RBBP5, CACNA1E, CMYA5, FER1L5, SH3PXD2B, KIAA1671, ZNF107, MAP3K21, SCYL1, NOL10, NSUN7, PITPNM3, RAB36, CFAP44, NRXN2, USP31, TTC3, AHI1, SCN3A, UHRF1, ANKRD36, MYOM3, MADD, BLM, SPIRE1, CAND1, TEX2, CNOT10, HEATR1

Column: 12014_2020_9288_MOESM3_ESM.xlsx-Sheet1-TRYP_Gene_Symbol
Caption: showed significantly greater observation frequency in ICU-Sepsis. In agreement with the literature, peptides from ITIH**3**  Additional file 3: Table S3. Gene Ontology distributions of the Chi square data from corrected frequency that differ by at least 10 observations and a Chi square χ2 > 9. Network statistics: number of nodes, 484; number of edges, 1147; average node degree, 4.74; avg. local clustering coefficient, 0.324; expected number of edges, 850; PPI enrichment p-value: < 1.0e−16
Genes (261): LRP2, FEZF1, ADCY9, DIP2A, DCDC1, COL24A1, CLASP1, DNAH2, ABLIM2, RPS6KL1, SEL1L3, TCOF1, MAST1, FNIP2, DDX11, CATSPERT, MICAL3, IKBKE, TMF1, KANK1, GRIN2D, KCNG3, CPS1, ZNF107, MTCL3, CCDC141, POTEB2, CAMTA1, BCL11A, MDN1, UNC13A, SLTM, AARS1, RGS22, XYLT1, TASOR2, CEP135, CHMP7, EPHA10, GLDN, SPATA13, RB1, GIGYF2, LRP1B, NLRP2, TOP3A, CC2D1A, ARFGEF3, IGF2BP1, NKRF, GPR179, NLGN2, RAPGEF6, TRPM2, CASP7, TKT, KIF24, CCL16, SAA2, TTC3, PKP4, VPS8, GPR101, SLIT2, SMG6, CENPE, KIT, MAP7D1, ZNF441, EYS, ZNF185, FAT1, DOCK6, LRRC9, CWC15, NPTN, GCK, CACNB2, MYO5A, CACNA1E, LRRIQ1, SPEG, CENPC, SOX6, SACS, PHLDB2, UHRF1, MTCH1, SMC2, CNOT10, STRIP2, SBK1, COL16A1, COL6A3, MTUS1, TSHR, MTCL2, FAM120B, DLGAP5, CTNNA1, C3, SCN9A, VAV2, PPP1R15A, EFCAB5, KSR1, POTEB, LRIF1, CRYBG2, ADGRV1, RBM17, PITPNM3, MYO1H, RAPGEF5, KMT2A, ELOA2, OPA1, GTF2H1, PAICS, AGL, GAS2L3, LY75, FAT3, MARK3, RSBN1, IFT140, HSPA6, TAX1BP1, SGSM2, SBF1, GCN1, FAM186A, MYO6, SUPV3L1, CROCC, MCCC1, TOR4A, RNASEL, CUL4B, VCP, WDR44, HIVEP2, SETBP1, DMXL1, CLIP4, KIDINS220, SMC4, PKN3, TDRD3, PLCE1, LY75-CD302, SBNO1, SPNS2, RIPK1, PPP1R13B, ACAN, ZNF462, CACNA1I, RIMBP3B, ANKRD12, CENPT, SPTBN1, DNAH5, TEX2, SH3PXD2B, TAF15, PTPRA, CARMIL1, MYO5C, ITIH3, ANKRD36, PRG4, GRIN2B, RIMBP3C, GIT1, SAA1, DENND5B, HFM1, ZNF300, GRIN2A, SRRT, CBARP, PPP4R3A, CIITA, SDCBP2, TACC3, BLM, GTPBP2, CYP11B2, GRAMD1B, ANKRD36C, ARID4B, COL6A5, PHLPP1, MRPL10, STXBP2, MLLT1, MACF1, DNAH11, SETD1A, PATZ1, VPS13C, RASA3, MARF1, OBSL1, HACD2, LAMB4, ZNF729, U2SURP, FN1, ADAMTS20, ZNF556, LLGL2, HEATR1, MED1, WDR62, CDK5RAP2, EPHA1, TXNRD2, EXD3, PARP8, MYO10, TENM3, HES6, FLNA, ZNF609, MYOM2, RAI1, SUPT6H, MAP4, PREX2, CBX6, REM2, MAGI3, PHF20L1, FBXO41, FXR1, ATP4A, DNA2, SAMD11, ADAMTS7, MPDZ, RARG, MYH3, NOCT, DDX31, AFF1, SDK2, KIF27, CEP164, FBN1, LONRF2, CCT2, SNTB1, SMG1, ZSCAN31, HECTD3, RASIP1, DIDO1, CAND1, MIA3

Column: 12014_2020_Article_9288.nxml--TRYP_gene_symbol
Caption: greater observation frequency in ICU-Sepsis. In agreement with the literature, peptides from ITIH3, SAA2, SAA**1**  Sepsis specific proteins detected by fully tryptic peptides and/or fully tryptic phosphopeptides that show a Chi square (χ2) value of ≥ 45POM121CSCN8ATMED8NSUN7SLX4MADDDNLZPDE3BUTYSAA2DEPDC7MTX1MYO1ERXRBSYDE1SAA1FN1PUS7LFYCO1USP26ACAP2AHI1DKFZp686O12165KSR2LMAN1ZNF280DSLC8A2ITPR2GPHNHES6OSBPL7TRPM6MSR1C17orf25GPHRYN
Genes (33): LRP2, KIF24, EPHA1, SUPT6H, POTEB, SAA2, EPHA10, ABLIM2, U2SURP, ITIH3, SCN9A, ZNF300, KIT, CCL16, TMF1, GTF2H1, GRIN2B, LAMB4, RPS6KL1, ADAMTS20, KSR1, SUPV3L1, VAV2, ELOA2, SBNO1, MCCC1, POTEB2, HIVEP2, SMC2, SAA1, CTNNA1, NLGN2, TKT

Column: 12014_2020_Article_9288.nxml--STYP_gene_symbol
Genes (33): SYDE1, ACAP2, SAA1, TMED8, GLOD4, DEPDC7, AHI1, ZNF280D, FYCO1, SLX4, GPHN, DNLZ, PDE3B, SLC8A2, HES6, KSR2, ITPR2, LMAN1, POM121C, TRPM6, PUS7L, FN1, NSUN7, UTY, MSR1, MADD, MTX1, OSBPL7, SAA2, RXRB, MYO1E, USP26, SCN8A
